Source: Rummagene, which extracts columns of genes from supplementary tables. Genes are given as human symbols even where the study used another organism, and not in the table's order.

Genes (8): AKT1 BRAF EGFR HDAC9 IGF1R MDM4 NAMPT PIK3CD
Column: 41598_2024_Article_71076.nxml-Table_3-Unnamed_3

Genes (126): AHR AR ARNT ATF1 ATF2 ATF3 ATF4 BACH1 BATF BMAL1 CDC5L CDX2 CEBPA CEBPB CLOCK CREB1 CTCF E2F1 E2F4 E2F6 E2F7 EBF1 EGR1 ELF1 ELF5 ELK1 ELK4 ERG ESR1 ESR2 ETS1 EZH2 FLI1 FOS FOXA1 FOXA2 FOXD1 FOXF2 FOXI1 FOXM1 FOXO3 FOXP3 GABPA GATA1 GATA2 GATA3 GATA4 GATA6 GLI2 HIF1A HLF HNF1A HNF4A HSF1 IKZF1 IRF1 IRF2 JUN JUND KLF5 LEF1 MAX MAZ MEF2A MITF MYB MYC MYCN NANOG NFE2 NFE2L2 NFKB1 NFYA NHLH1 NR3C1 NRF1 PAX5 PAX6 PBX1 PLAG1 POU2F1 POU3F2 POU5F1 PPARA PPARD PPARG PRDM14 RARA REL RELA REST RREB1 RUNX1 RUNX2 RXRA SMAD3 SMAD4 SOX2 SP1 SP3 SPI1 SREBF1 SREBF2 SRF STAT1 STAT2 STAT3 STAT6 TBP TCF12 TCF3 TCF4 TEAD1 TFAP2A TFAP2C TP53 TP63 USF1 USF2 VDR WT1 YBX1 YY1 ZEB1 ZNF263 ZNF423
Column: 41598_2024_71076_MOESM1_ESM.docx-0-TF

Genes (45): ADGRL2 ARFGEF2 ARID1A ARID2 ASH1L ASXL1 ASXL2 ATRX BAP1 BCOR BRAF BRCA1 BRWD1 CDH1 CDK12 CDKN1B CHEK2 CLSPN CNOT1 DHX15 EGFR FAT1 GNAS HGF HRAS IDH1 KDR KRAS MAP2K4 MAP3K4 MYC NF2 NOTCH1 NRAS PIK3CA POLR2B PTEN RB1 RPGR SRGAP1 TBX3 TP53 VHL WNK1 XRN1
Column: 41598_2024_71076_MOESM1_ESM.docx-1-GenomicMarker

Paper: PMC11471817
